Gene lists read by software from the paper's tables and supplementary files (Rummagene). Names were converted to human gene symbols, whatever the organism studied; row order is not kept.

Genes (106): TXNRD1 ABCA3 SLC2A3 PTGS1 VPS25 WFDC2 DNAJC5B ACOT7 SPACA1 ISYNA1 BID PLCD4 SPACA4 ITFG1 PRDX5 SLC39A8 ACRBP PPEF1 DYNLL2 TEK ZDHHC19 IQGAP2 SYT1 TBC1D24 ATP6V0D1 KRT3 GLIPR1L2 TAOK1 ZPBP GLIPR1L1 PSMB4 TXNDC8 SCARB1 GNAI3 RAB13 KCTD12 ADAM32 DDX43 SLC1A1 MROH1 MINDY3 DOP1A MT-CO2 RAC2 SIRPB1 CRP VAMP3 DOCK9 PPP4R1 STXBP6 SLC46A2 NAGPA RANBP17 TIMP3 TMED10 AQP7 ARF6 ADAM2 SYNGR4 TSPAN13 RAB2A ENTPD1 PRSS50 ATP2B1 RLN3 TMED5 GPC1 LMTK2 PRKAR1B ATG9B PIGR GSTM2 ATP2B4 CARM1 ABHD15 ZAN DNM2 SIGIRR PRSS38 SCCPDH ART3 MVP PDPK1 CD200 RAP1A PSMD14 ACRV1 IZUMO1 SNX18 ANPEP TM9SF3 LYPD4 RNASE10 S100B TEX101 TMEM190 ARL2 ABCA5 PROM1 FOLR1 QSOX1 ACSBG2 ST13 TEX29 CPNE5 DIP2A
Column: 12864_2022_9106_MOESM2_ESM.xlsx-Table_S4-Unnamed_2
Caption: SP, and SPEs, proteome profiles were identified by LC-MS/MS and analyzed bioinformatic methods (Fig. **1**)  Additional file 2: Table S1. Proteome profile of spermatozoa. Table S2. Proteome profile of SP. Table S3. Proteome profile of SPEs. Table S4. DEP list of SPEs. Table S5. GO_BP enrichment of DEPs. Table S6. GO_MF enrichment of DEPs. Table S7. GO_CC enrichment of DEPs. Table S8. KEGG enrichment of DEPs. Table S9. Peak area of PRM validation

Genes (5): ST13 GSTM4 PPEF1 TXNDC8 SPACA1
Column: 12864_2022_9106_MOESM2_ESM.xlsx-Table_S9-Unnamed_2

Paper: PMC9830767
